Paper: PMC3870990
Gene lists read by software from the paper's tables and supplementary files (Rummagene). Names were converted to human gene symbols, whatever the organism studied; row order is not kept.

Column: 1471-2164-14-735.nxml--Gene_target
Caption: that possess experimentally validated targets addressed in the previous section – miR-1, miR-133a and miR-1**2**  Deregulated miRNA targets in dataset comparing mRNA expression between the cell line and keratinocytesADARANKRD29ANP32BATP6V1B2CDCP1EPB41L4BFSTL1KCNQ1POLA2PREX1SSNA1USTCDK9B3GALT4BMFCDKN2AIGFBP3RHOASETSPRR2CSNCA
Genes (20): ANKRD29 RHOA IGFBP3 KCNQ1 SET PREX1 BMF CDCP1 ATP6V1B2 SNCA FSTL1 ADAR CDKN2A EPB41L4B UST ANP32B POLA2 B3GALT4 CDK9 SSNA1
